Paper: PMC7178977
Gene lists read by software from the paper's tables and supplementary files (Rummagene). Names were converted to human gene symbols, whatever the organism studied; row order is not kept.

Column: 41065_2020_Article_128.nxml--Symbol
Caption: In PPI network, there were 313 upregulated DEGs with 8**4**  The top 15 nodes ranked by degree values in the integrated network based on downregulated DEGs, transcription factor (TFs), and miRNA. The bold fonts indicate miRNA, the italic indicate TFsQKISCDNEGR1LEPEPB41L4BMIR-200BMIR-200CMIR-429MAP 1BCOL4A3PLIN1CEP350MTUS1MIR-124AUSP25
Genes (10): CEP350, COL4A3, EPB41L4B, LEP, MTUS1, NEGR1, PLIN1, QKI, SCD, USP25

Column: 41065_2020_Article_128.nxml--Symbol_1
Genes (14): CCND2, EDEM3, FNDC3B, GLI3, HIC2, PRKACB, PRRX1, PTGS2, SMAD6, SOX4, SOX9, TIMP1, TIMP3, ZNF512B
